Paper: PMC10865794
Gene lists read by software from the paper's tables and supplementary files (Rummagene). Names were converted to human gene symbols, whatever the organism studied; row order is not kept.

Column: mbio.03308-23-s0001.xlsx-transfection_HSV_vector-Gene_names
Genes (159): ACTB, ACTG1, AHNAK, ALDH9A1, ALDOA, ANXA1, APOA1, APOD, ARG1, ATP5F1B, AZGP1, BANF1, BASP1, BLMH, C3, CALML3, CALML5, CASP14, CAT, CCDC80, CD9, CDSN, CFH, CFL1, CLU, COL12A1, COL1A1, CPA4, CST6, CSTA, CTSA, CTSB, CTSD, DCD, DMBT1, DSC1, DSC3, DSG1, DSP, ECM1, EDIL3, EEF2, ENO1, FABP5, FN1, FSTL1, GAPDH, GBA1, GDI2, GGCT, GGH, GLRX, GNB1, GNG12, H4C1, HBA1, HBB, HMOX1, HSPA5, HSPA6, HSPA8, HSPB1, IGFBP3, IGFBP7, IL37, ITGA3, ITGB1, ITGB6, JUP, KLK7, KPLCE, KPRP, KRT18, KRT6B, LAMA3, LCN1, LDHA, LGALS1, LGALS3BP, LGALS7, LTBP2, LTF, LYPLA1, LYZ, MDH2, MFGE8, MTHFD1, MVP, MYH9, MYL6, NT5E, PAM, PARK7, PFN1, PGK1, PIGR, PIP, PKM, PKP1, PPIA, PRDX1, PRDX2, PRSS23, PRSS3, PSAP, PSAPL1, PSMA1, PSMA4, PSMA7, PSMB6, PTMA, PXDN, QSOX1, RNH1, RPL10A, RPL23, RPL4, RPL7, RPLP2, RPS16, RPS25, RPS3A, RPS4X, RPS8, RPSA, S100A11, S100A14, S100A16, S100A6, S100A8, S100A9, SBSN, SCGB1D2, SDCBP, SERPINA1, SERPINA12, SERPINB12, SERPINB7, SERPINB8, SERPINE1, SFN, SLC2A1, SLC3A2, SPARC, SPRR1B, SPTBN2, TGFB2, TGFBI, TGM1, TGM3, TMSB4X, TPI1, TPM4, TUBA1B, TUBB, TXN, VCL, VIM, YWHAZ
